Paper: PMC6761205
Source: Rummagene, which extracts columns of genes from supplementary tables. Genes are given as human symbols even where the study used another organism, and not in the table's order.

Column: 41467_2019_12377_MOESM5_ESM.xlsx-Supplementary_Data_Table_2a-Gene_Symbol
Caption: peptides with five putative ribosylation sites on LKB1 (Supplementary Fig. 2k, l. Supplementary Data **2a, b, c**)  Supplementary Data 2
Genes (7): STK11, KRT10, KRT73, APLF, KRT1, KRT9, UBE2O

Column: 41467_2019_12377_MOESM5_ESM.xlsx-Supplementary_Data_2b-Gene_Symbol
Caption: peptides with five putative ribosylation sites on LKB1 (Supplementary Fig. 2k, l. Supplementary Data **2a, b, c**)  Supplementary Data 2
Genes (9): AHR, PWP2, BCL2L14, APLF, GTF2IRD1, YBX1, STK11, TNKS, KRT73
